Paper: PMC10815281
Source: Rummagene, which extracts columns of genes from supplementary tables. Genes are given as human symbols even where the study used another organism, and not in the table's order.

Column: MCS006286Tib.nxml-Table_1-Gene
Genes (9): BCOR, CREBBP, DDX3X, EZH2, KMT2D, NOTCH1, PTEN, SMARCA4, TP53
